Paper: PMC4857427
Source: Rummagene, which extracts columns of genes from supplementary tables. Genes are given as human symbols even where the study used another organism, and not in the table's order.

Column: 12859_2016_Article_1065.nxml--Protein_1_direct_binding_partner
Caption: providing insight into unexpected biological similarities among drugs. For example, fluoxymesterone (DB01185) and amscarine (DB00**2**)  Validations of predicted drug-PPI interactionsCASP9CCNA2MAPK11DCKNR3C1F2CASP3IL2PRKCQCDK2
Genes (7): ABL1, ADA, AKT1, AR, BCL2, BRAF, DHFR

Column: 12859_2016_Article_1065.nxml--Protein_2_PPI
Genes (10): CASP3, CASP9, CCNA2, CDK2, DCK, F2, IL2, MAPK11, NR3C1, PRKCQ

Column: 12859_2016_1065_MOESM3_ESM.xls-Sheet1-Direct_Target
Genes (22): BACE1, DHFR, DPP4, EGFR, EPHX2, ESR1, F10, F2, FABP4, FDFT1, HSD11B1, HSP90AA1, KIF11, LCK, MAPK10, MAPK14, MDM2, NCOA1, PLA2G2A, PLAU, PPARG, TPSAB1

Column: 12859_2016_1065_MOESM3_ESM.xls-Sheet1-Indirect_Target
Genes (9): AKT1, CD4, GRB2, MDM2, PLAUR, RPL11, SRC, STAT3, TP53
